Paper: PMC6423285
Source: Rummagene, which extracts columns of genes from supplementary tables. Genes are given as human symbols even where the study used another organism, and not in the table's order.

Column: 41467_2019_9175_MOESM3_ESM.xlsx-Sheet1-Unnamed_4
Caption: we failed to detect ATM ufmylation (Supplementary Figure 3a). To identify the substrates of UFL**1**  Supplementary Data 1
Genes (95): HES6, ZFP41, CCNT2, RPL10L, MED20, NUFIP2, INO80B, RPL13, GAPDH, RPL19, RPL18, RPL15, RPL23A, SERPINA5, RPS16, RPL18A, ZNF768, RPL29, SLC25A6, MAF, DYRK1A, MEAF6, SDF2L1, ZIC2, RPS4X, H3-4, SLC39A10, YY1, RPL21, RPL8, FAM76B, ESPL1, RPL10A, RPL6, H2BC1, RPL24, GATA3, RPL7L1, DLX6, UBA52, RPL14, NONO, DDX42, RPL36, HAND1, PRPF40A, WAC, TOP1, TAF2, ZNF740, RPL3, DLX2, CBX4, PKM, GATA6, RPL36A, H2BC3, HBA1, ZNF593, SART1, RPS8, GIPC1, RPL17, ZNF362, C1orf35, NDUFV2, ZNF580, ZNF280C, ZNF22, PRP4K, NDUFS3, CCNT1, H4C1, RPS13, RPL37, SLC25A5, RPS23, LYZ, RPL10, RPS26, ZNF581, DMBT1, ACTA2, RPL27A, NUBPL, RPS9, RPS18, H2AZ2, H2AC1, WT1, PRDX1, H2AC4, NOP16, PPP1R10, EMG1

Column: 41467_2019_9175_MOESM3_ESM.xlsx-Sheet1-Unnamed_14
Caption: we failed to detect ATM ufmylation (Supplementary Figure 3a). To identify the substrates of UFL**1**  Supplementary Data 1
Genes (689): EMD, XRCC6, IDE, RPL14, TSLIG3A, ASNS, CREB5, ZNF579, SIX1, ZSCAN25, NSA2, KLF12, GSTM2, NUCLEOLIN, PTBP1, CHAMP1, PAFAH1B3, UQCRC2, ARF1, MCM2, YTHDC1, MRPL13, DKC1, UFC1, ZNF227, SRRM1, HSPA5, ZNF629, H2AC1, NAXE, RPS17, FOXF2, TYMS, ZNF143, HNRNPA1, TXNDC12, RPL36AL, RPL21, ARF4, ZNF324, NUP37, PRDM15, PSMD2, HAND1, CCDC50, APTX, ZNF445, PKM, PNP, RPL10, ARPC2, MRPS5, AXIN2, TIMM23B, AUTS2, ZNF57, GATA3, CDX2, ACTR1A, HNRNPF, HSP90B1, HCCS, PSAT1, IMP4, SSR4, CTCF, COX4I1, TOX4, TWF2, PPIL4, CCT8, RPL38, NIP7, LDHB, RPF2, CENPV, TKT, LDHA, ZNF124, ZNF275, HSP90AA1, ZNF780A, TOR2A, BPNT1, RPL19, ZFP62, DDX17, ARF5, SSRP1, ZNF273, RPL7A, MAGOHB, YWHAB, CCT4, MAF, PRDX4, GAPDH, RNPS1, DUS1L, CLK1, POU3F4, RPL23, DDX39B, RBM15B, ZNF552, NUP93, YWHAE, RPL36A, ILF2, GLUD1, PPIA, ZNF689, PPP1R8, GNL3, ZNF696, ARF6, ATXN2L, SLC39A6, DLX6, RPL26L1, RPS6, H3-4, TPI1, UBA1, TSC22D1, RPL10A, BUB3, NPEPPS, RPL15, RPL4, MRPL51, RPL24, FOXG1, RPL32, LUC7L2, APOO, BID, LRPAP1, RPL3, RPN2, SPCS3, EEF2, RPLP1, ISG20L2, ELOA, NOL12, CDC42, TMX1, ZNF107, TTF1, TMED10, MAD2L1, ZNF337, ZKSCAN1, PGAM1, TLE1, ZNF709, RPL12, SMU1, TSR1, HDAC1, DMAC2L, IQGAP1, MRPL20, ENO1, BPHL, PRDX2, DAD1, PHF6, ZNF594, DCAF7, NUP43, HAT1, CDK4, NOP56, NPM1, RPS10, BOP1, GANAB, SLC25A11, ZNF443, MAT2B, PSMB1, PSMD3, FBL, RPL28, RAB1B, ZNF616, UTP4, ABCF2, CDC20, SEC22B, ZNF317, RPL6, KLF16, ZNF205, BMP2K, SF3B4, FBRS, HBA1, SFXN1, GSTP1, RPL3L, GATA6, UBE2N, PRKAA1, BMS1, CTCFL, TCP1, SNRPE, RHEB, SSR1, PAK1IP1, SENP1, PSMD7, EIF3F, SHMT1, AMOT, MRPL42, RPS20, ZNF777, ATP5MG, SRSF3, HACD3, RBM26, ZNF136, ZNF444, NME1, MRPS16, MDH1, BRCC3, TMEM33, RBBP7, PGRMC2, HSPA1A, RPL26, HNRNPA2B1, PHGDH, TMEM70, ZNF254, POU3F1, RPL11, NDUFS3, LGMN, VPS29, ZNF611, RIOK2, EIF2S1, UFM1, ZNF485, ARL6IP5, OAT, CBLL1, ETFA, CS, RPS27L, ZNF697, BRIX1, RPS11, ZNF773, RPS25, RPRD1A, UBA52, UBE2K, PPAN, PRPF38A, ZNF668, RPS3, RBM7, RPL7, PTGES2, HAGH, RAN, RPUSD4, RPS16, PHB1, CKB, ATP5MF, WDR1, ZNF280C, ESD, IMMT, MRPL2, CCDC85C, HNRNPM, DNAJB12, GSTM1, ATP5PB, TALDO1, UQCC5, CHERP, ZNF483, MLEC, BYSL, ATXN2, SLC4A7, HNRNPH1, UBE2H, DHX9, SMIM12, SLC39A7, CDK12, RPS9, IGBP1, ZSCAN26, TUFM, H4C1, ZNF354A, MRPL37, ZNF724, MDH2, RPL35A, SNIP1, C1orf35, CFL1, ARMC6, SRSF10, ZNF791, ZNF14, ABHD10, SDF2L1, ZNF267, RPLP0, ACP1, PRDX6, NAA40, ZNF672, ZNF761, ALDOA, NOP2, ZNF70, VAT1, CCNT2, BCAP31, TRIM41, NSRP1, FIP1L1, TBX1, PLS3, RPN1, C11orf98, MRPL22, COPZ1, DCAF13, BSG, PSMB5, PSMA4, RPL18A, SOD1, RPL17, HPRT1, ANXA5, ZNF587B, RAB2A, RAE1, TSN, SNRPD3, ANXA2, SF1, ERC2, RAB5C, SLC25A5, PCBP2, TRA2B, ZNF771, SUMO2, HDLBP, NDUFB11, MMGT1, ZNF691, RACK1, CCNL1, EIF3K, RAB10, NAMPT, ZNF707, CLIC1, NUTF2, LMNA, CDK11A, PSMD14, H2AZ2, UFL1, LMAN2, CYB5R3, DUT, ILF3, RBM33, MAPRE1, ZNF555, FBRSL1, ZBTB11, ACOT8, HSPA9, ZNF865, DPM1, SF3B1, ZNF48, HSPA1L, ZNF160, PSME2, EIF4A1, FAM76B, ZNF184, MAFB, ZNF92, RPS8, ELAVL1, RPL8, CBL, PSMD6, VPS25, RTF2, MRPL27, POP1, ACLY, PRPF40A, TOMM22, HNRNPA0, SNRPF, ALDH18A1, YWHAG, NOP58, ELAC2, SKP1, CHD8, DIS3, IQSEC1, LRRC59, MRPS27, ZNF708, GRHPR, NDUFB3, NCS1, ZNF775, OTUB1, RPL37A, PLOD1, OSBP, LYZ, RPL9, ZC3HAV1L, ZNF207, HNRNPC, RPL13A, RPL23A, MT-CO2, NDUFA11, DDX3Y, CLTC, RPL29, COPS6, CPOX, ZNF845, ONECUT2, SLC25A22, DRG1, TMED2, RPL22, G3BP1, DDOST, SSR3, CAMK2D, PBXIP1, CKAP4, RPS2, ZNF655, MAZ, STRAP, ZNF286A, ZFP91, PAICS, GFPT1, RPL10L, DDX56, SAFB2, PRDX3, ZIC2, WT1, PITHD1, MRPS7, PSMD11, CYCS, ACTN4, HNRNPD, E4F1, ZNF235, EIF3C, CBX4, POU3F2, RPL31, BLVRA, DDX18, KARS1, MTHFD1, ARPC4, ATXN10, SP1, PPIB, ZNF652, PRPS1, MTAP, USP42, RBAK, HSP90AB1, RPL37, DUSP11, RSL1D1, RAB11A, SLC39A10, GSTK1, RPS24, TMED9, AMOTL1, ARL1, INO80B, TXN, GPI, RBBP4, PSMB2, KPNA2, TWF1, POU4F1, ZIC5, ACTR2, DDX1, ZNF813, RPS26, RPL34, HNRNPA1L2, SERBP1, RPS29, ZNF320, TACO1, NSDHL, YWHAZ, CCT7, NOL10, ZNF593, PPP1R10, RAB7A, DCXR, THRAP3, ZNF101, GZF1, PDCD6, SUPT16H, RNF111, ZNF24, MACROH2A2, ATN1, SOX21, ZNF189, GDI2, ZNF747, RPS5, YARS1, RCC1, DCPS, CCT3, PPP2R1A, HNRNPCL3, ARID1B, ZNF322, SERPINB6, AP1S1, MAFA, DARS1, PAFAH1B1, ONECUT1, CANX, BRI3BP, PEBP1, LTA4H, GTF2A1, PRP4K, RSBN1, PGD, NKD2, ZNF384, ZFP37, TMPO, AIMP2, ZNF100, HAX1, LRCH1, RPL36, HNRNPK, IMPDH2, RPS15A, RLIG1, EMC8, PHB2, CHD1, TIMM17B, PA2G4, ZNF768, PSME1, HNRNPAB, RBM27, VDAC3, ZKSCAN8, P4HB, ZNF8, TIMM50, RPS19, RPL27A, ZNF678, H2BC1, CSNK2A1, SLC25A6, WAC, PIP, RPS3A, HSD17B12, DLX2, NLK, GSTM3, SRSF12, RPL7L1, RPL18, AHCY, THOP1, CPSF7, ZNF574, SLC30A7, NSF, KPNB1, AXIN1, ZNF316, SCRN3, ZNF512, PLS1, ISOC1, FOXJ3, YWHAQ, CPEB4, TIPRL, CDK1, PGK1, CA8, NOP16, RAB1A, CTIF, RAB13, CCNT1, MACROH2A1, AP2S1, MRPS14, SDF2, MRPL9, HIKESHI, DLX1, METTL17, ZNF721, HOXA1, TRA2A, COXFA4, RBMX2, NKD1, SAFB, BCS1L, NDUFA9, SAR1A, NME3, ADISSP, SAR1B, SRPRB, CAPNS1, MCAT, CPVL, RPF1, XRCC5, ZNF782, TRMT61A, DDX21, ZNF701, PDIA6, DIABLO, HNRNPDL, PFN1, PRICKLE3, ATIC, H1-2, PCNA, PRDX1, POLDIP2, REPIN1, ALPI

Column: 41467_2019_9175_MOESM5_ESM.xlsx-supplementary_Fig3p-Unnamed_1
Caption: Figure 3p, q have been deposited to the GEO database under the accession number GSE**1**  Source Data
Genes (27): SOX2, GCM1, R3HDML, VHLL, F13A1, PLPPR3, RIMBP3, BCL2A1, TET1, SHISA2, FOXS1, PDGFB, ETV1, COLEC12, KCNK10, RAB11FIP4, BHLHE41, HRCT1, KCP, CXCL3, CRYBA4, MAP2K6, BMF, IGFBP5, KCNE4, CXCL8, CCM2L
